Paper: PMC6567512
Gene lists read by software from the paper's tables and supplementary files (Rummagene). Names were converted to human gene symbols, whatever the organism studied; row order is not kept.

Column: 13052_2019_659_MOESM1_ESM.docx-0-HGNC
Caption: Twenty-one different loci (BBS**1**)  Table S1. List of genes in the NGS panel. Table S2. Distribution of BBS diagnostic criteria in patients with molecular diagnosis. Table S3. Clinical manifestations of Bardet-Biedl syndrome patients with unresolved genotype. Abbreviations: M, male; F, female; yrs., years; mo, months; RP retinitis pigmentosa; CRD, cone-rod dystrophy; HM, high myopia; O, obese; OW, overweight; N/K, not known. (DOCX 28 kb)
Genes (18): MKS1 LZTFL1 TRIM32 TTC8 CEP290 BBS12 BBS4 BBS2 BBS9 ARL6 CFAP418 BBS7 SDCCAG8 BBS5 MKKS INPP5E BBS1 BBS10

Column: 13052_2019_659_MOESM1_ESM.docx-0-BBS_Gene
Genes (17): BBS7 BBS5 BBS4 TTC8 LZTFL1 BBS9 ARL6 CFAP418 CEP290 BBS10 MKS1 MKKS SDCCAG8 BBS1 BBS2 TRIM32 BBS12

Column: 13052_2019_Article_659.nxml--Main_gene
Genes (7): BBS1 BBS7 BBS12 BBS10 MKKS BBS2 BBS4
